Gene lists read by software from the paper's tables and supplementary files (Rummagene). Names were converted to human gene symbols, whatever the organism studied; row order is not kept.

Genes (406): ADNP, AEBP2, ARHGAP24, ARID1A, ARID1B, ARID2, ARID3A, ARID3B, ARID4B, ASCL1, ATRX, BACH1, BACH2, BATF, BATF3, BBX, BCL11A, BCL11B, BCL3, BCL6, BHLHE40, BHLHE41, CASZ1, CDC5L, CIC, CLOCK, CREB1, CREBL2, CREM, CTCF, CTCFL, DBP, DDIT3, DEAF1, DMAP1, DMRT1, DMRT2, DNMT3A, DNMT3B, DUX4, E2F1, E2F2, E2F3, E2F4, E2F5, E2F6, E2F7, E2F8, EBF1, EBF3, EGR1, EGR2, EGR3, EHF, EPAS1, ERF, ERG, ESRRA, ETV1, ETV4, ETV5, ETV6, ETV7, EVX1, EVX2, FEV, FEZF1, FOXA1, FOXA2, FOXA3, FOXC1, FOXD2, FOXD3, FOXF1, FOXF2, FOXG1, FOXH1, FOXJ2, FOXK1, FOXK2, FOXM1, FOXN3, FOXO1, FOXO3, FOXO4, FOXP1, FOXP2, FOXP3, FOXQ1, FOXR2, GATA1, GATAD1, GFI1B, GLI1, GLI2, GLI3, GLI4, GLIS1, GLIS2, GLIS3, GMEB2, GTF3A, GZF1, HES1, HEYL, HHEX, HIC2, HINFP, HLF, HMBOX1, HMG20A, HMG20B, HMGA1, HOMEZ, HSF1, HSF2, HSF4, IKZF1, IKZF5, IRF1, IRF2, IRF8, IRF9, IRX1, IRX6, JARID2, JUN, KAT5, KAT7, KAT8, KDM5B, KDM5C, KDM5D, KLF1, KLF10, KLF11, KLF12, KLF13, KLF15, KLF16, KLF3, KLF4, KLF5, KLF6, KLF7, KLF9, KMT2A, LEF1, MAZ, MBD1, MIER2, MIER3, MIXL1, MNX1, MSC, MTA3, MYC, MYNN, MZF1, NANOG, NANOGP8, NEUROG3, NFAT5, NFE2L1, NFYA, NFYB, NFYC, NONO, NR1I2, NR2C2, NR2F1, NR2F6, NR4A2, NR5A2, NSD2, OSR2, OVOL2, PATZ1, PDX1, PLAG1, POU2F1, POU2F2, POU3F2, POU5F1, PRDM1, PRDM14, PRDM4, PRDM6, RBAK, RERE, REST, RFX1, RFX2, RFX3, RFX5, RFX7, RFXANK, RLF, RUNX1, SALL4, SCRT1, SFPQ, SIX1, SIX2, SIX5, SMAD1, SMAD2, SMAD3, SMAD4, SMAD5, SMARCA1, SMARCA5, SMARCC1, SMARCC2, SMARCE1, SNAI1, SNAI2, SOX10, SPDEF, SPI1, SREBF2, SRF, SSRP1, STAT1, STAT2, STAT3, STAT4, STAT5A, STAT5B, STAT6, TBP, TBX21, TBX3, TBX5, TBXT, TCF3, TCF4, TCFL5, TEAD1, TEAD2, TEAD3, TEAD4, TFAM, TFAP4, TFDP1, TFE3, TFEB, THAP1, THAP11, THAP4, TSC22D4, UBTF, VDR, VEZF1, WIZ, WT1, XBP1, YBX1, YY1, ZBED1, ZBED4, ZBTB11, ZBTB12, ZBTB14, ZBTB16, ZBTB17, ZBTB18, ZBTB2, ZBTB24, ZBTB26, ZBTB33, ZBTB39, ZBTB4, ZBTB42, ZBTB44, ZBTB48, ZBTB6, ZBTB7A, ZBTB7B, ZC3H8, ZEB1, ZFAT, ZFHX3, ZFP1, ZFP28, ZFP42, ZFP64, ZFP82, ZFX, ZGPAT, ZHX1, ZHX2, ZIC2, ZIM3, ZKSCAN1, ZKSCAN8, ZNF121, ZNF134, ZNF136, ZNF140, ZNF143, ZNF146, ZNF165, ZNF175, ZNF18, ZNF184, ZNF197, ZNF214, ZNF217, ZNF22, ZNF224, ZNF236, ZNF250, ZNF257, ZNF260, ZNF263, ZNF264, ZNF266, ZNF274, ZNF280A, ZNF280D, ZNF281, ZNF3, ZNF30, ZNF317, ZNF320, ZNF322, ZNF324, ZNF329, ZNF331, ZNF335, ZNF33A, ZNF34, ZNF341, ZNF35, ZNF350, ZNF354A, ZNF37A, ZNF382, ZNF384, ZNF394, ZNF407, ZNF41, ZNF410, ZNF418, ZNF419, ZNF436, ZNF449, ZNF454, ZNF467, ZNF48, ZNF490, ZNF502, ZNF511, ZNF513, ZNF528, ZNF547, ZNF549, ZNF554, ZNF563, ZNF574, ZNF580, ZNF581, ZNF582, ZNF584, ZNF586, ZNF589, ZNF595, ZNF596, ZNF597, ZNF618, ZNF639, ZNF644, ZNF652, ZNF667, ZNF669, ZNF680, ZNF7, ZNF701, ZNF708, ZNF711, ZNF740, ZNF75A, ZNF76, ZNF766, ZNF768, ZNF770, ZNF774, ZNF778, ZNF784, ZNF792, ZNF8, ZNF816, ZNF83, ZNF84, ZNF85, ZNF92, ZSCAN16, ZSCAN2, ZSCAN22, ZSCAN29, ZSCAN31, ZSCAN5A, ZSCAN5B, ZSCAN9, ZXDC
Column: JIMD-48-0-s013.xlsx-Enrichment_TFBS_BCKDHA-antibody; JIMD-48-0-s013.xlsx-Enrichment_TFBS_BCKDHB-antibody; JIMD-48-0-s013.xlsx-Enrichment_TFBS_DBT-antibody; JIMD-48-0-s013.xlsx-Enrichment_TFBS_common-antibody

Genes (1781): AAAS, AACS, AAMP, AARS2, ABCB8, ABCC10, ABHD11, ABRAXAS2, ABT1, ACAA2, ACBD3, ACOT2, ACOT7, ACTB, ACTN1, ACTN4, ACTR10, ACTR1B, ACTRT3, ADAM15, ADAM17, ADAM19, ADAM8, ADAMTS14, ADAMTS15, ADAMTS4, ADAMTSL3, ADAR, ADAT3, ADCK5, ADCY1, ADGRF5, ADGRG1, ADGRL2, ADGRL4, ADH1A, ADH1B, ADISSP, AEN, AGO1, AGPAT3, AGRN, AHCYL2, AHI1, AHRR, AIF1L, AIMP1, AJUBA, AKAP12, AKAP13, AKT2, ALCAM, ALDH16A1, ALG2, ALG5, ALKBH8, ALPL, ALYREF, AMACR, AMOTL2, ANAPC11, ANAPC2, ANK1, ANKH, ANKRD52, ANKRD9, ANLN, ANO3, ANTKMT, AOC3, AP1B1, AP2A1, AP3S1, APBA2, APBB1IP, APEX2, APIP, APOBEC3B, AR, ARB2A, ARF4, ARFGAP2, ARFGAP3, ARHGAP12, ARHGAP33, ARHGAP5, ARHGAP6, ARHGDIA, ARHGDIB, ARHGEF17, ARHGEF18, ARHGEF28, ARID1A, ARID5A, ARL1, ARL13B, ARL14EP, ARL6IP5, ARL8B, ARLN, ARMC5, ARMC6, ARMCX3, ARMCX6, ARPC3, ARSL, ARTN, ASB6, ASF1B, ASXL1, ATAD1, ATAD3A, ATAD3B, ATF3, ATG12, ATG2A, ATG5, ATL3, ATMIN, ATN1, ATOSA, ATP2B4, ATP5F1D, ATP5MC2, ATP6AP2, ATP6V1C2, ATP6V1G1, ATP8B3, ATP9A, ATXN2L, ATXN3, ATXN7L3, AURKA, AURKAIP1, AURKB, AXL, B3GAT3, B3GNT5, B4GALT1, B4GALT4, BAG4, BAG6, BAHCC1, BAP1, BATF3, BBS2, BBS7, BCAM, BCAR1, BCL2L12, BCL9L, BCLAF3, BECN1, BEX1, BIN1, BIRC5, BLOC1S2, BLOC1S6, BLTP3A, BMPR1A, BMPR1B, BNIP2, BNIP3L, BOLA2B, BOP1, BPNT2, BRAP, BRAT1, BRCA1, BRD4, BRF1, BROX, BRWD1, BTBD1, BUB1, C11orf58, C14orf119, C16orf95, C1QTNF2, C1orf159, C1orf198, C1orf35, C1orf52, C21orf58, C3orf70, C5orf15, C6orf62, C8orf82, C8orf88, C9orf40, CA13, CAAP1, CABLES1, CABLES2, CACNA1A, CACNA1H, CACTIN, CAD, CADPS2, CALHM5, CAMKK1, CAMLG, CANT1, CAPN10, CAPN15, CAPZA1, CARD10, CARM1, CARMIL1, CASKIN2, CAVIN3, CBL, CBX2, CBX6, CC2D2A, CCDC107, CCDC112, CCDC22, CCDC39, CCDC71, CCDC86, CCDC90B, CCDC91, CCDC93, CCNF, CCPG1, CCZ1, CD164, CD274, CD44, CDC20, CDC25A, CDC25B, CDC42EP1, CDC45, CDC50A, CDCA3, CDCA4, CDCA5, CDCA7, CDCA8, CDCP1, CDH11, CDH18, CDH3, CDK10, CDK15, CDT1, CEBPZOS, CELF1, CELSR1, CENPB, CENPI, CENPM, CENPW, CENPX, CEP126, CEP152, CEP89, CEP95, CES1, CFAP157, CFAP97, CFDP1, CFLAR, CGNL1, CGRRF1, CHAF1A, CHCHD7, CHDH, CHERP, CHMP2B, CHMP5, CHRM2, CHST2, CHST3, CHST8, CHTF18, CIAO3, CIP2A, CIRSR, CIT, CKAP5, CLCF1, CLCN7, CLEC14A, CLEC2D, CLK1, CLK4, CLN3, CLN6, CLPX, CLSPN, CLUH, CMTM4, CNIH1, CNKSR2, CNN1, CNNM1, CNNM2, CNOT3, CNTN3, CNTNAP1, CNTROB, COASY, COG5, COL18A1, COL22A1, COL27A1, COL4A1, COL4A2, COL7A1, COMMD4, COPB1, COPE, COPS2, COPS5, COPS8, CORO1A, COX8A, CPE, CPSF1, CPSF7, CPTP, CRAMP1, CREBBP, CREBL2, CRNKL1, CRYZL1, CRYZL2P-SEC16B, CSDE1, CSGALNACT2, CSNK1G3, CSRNP1, CTSC, CTU1, CTU2, CUL3, CWC15, CXXC1, CYC1, CYP20A1, DAGLA, DAPK3, DAZAP1, DBF4B, DCAF15, DCAF6, DCBLD2, DCTN4, DCTN6, DCUN1D1, DDIAS, DDIT3, DDX1, DDX11, DDX39A, DDX47, DDX50, DDX54, DDX56, DDX6, DENND1B, DENND2A, DENND4B, DEPDC1B, DGCR2, DGKD, DGKQ, DGKZ, DHDDS, DHFR, DHTKD1, DHX29, DHX30, DHX33, DHX34, DHX37, DHX40, DIAPH3, DMWD, DNAAF5, DNAH10, DNAJA2, DNAJB14, DNAJC10, DNAJC2, DNAJC25, DNAJC7, DNM2, DNMT1, DNMT3B, DNPEP, DOK5, DOK6, DOP1B, DPF1, DPF3, DPH3, DPM1, DPM2, DPP9, DRC3, DRD1, DRG2, DTYMK, DUS1L, DUS3L, DUS4L-BCAP29, DUSP11, DUSP12, DUSP5, DUT, DYNC2I2, DYNC2LI1, DYNLL2, E2F1, E2F8, EBAG9, ECE1, ECHDC2, ECSIT, ECT2, EDC4, EEF1A1, EEF1B2, EEF1G, EFEMP1, EFNB2, EFR3A, EFTUD2, EGR1, EHD2, EHMT1, EID1, EIF2AK3, EIF2S2, EIF3E, EIF3H, EIF4EBP2, EIF5, EIF5AL1, ELAPOR1, ELK3, ELOVL2, ELOVL4, ELP2, EMC2, EMC3, EMC7, EMC9, EMD, EME2, EML2, ENDOG, ENOX2, ENTPD6, EP300, EP400, EPHA3, EPHB6, EPPK1, EPS15, ERAL1, ERFE, ERLEC1, ERO1A, ERP44, ESCO1, ESPL1, ESRRA, ESYT1, ETFDH, ETS2, ETV1, EXT2, EXTL3, EYA4, F2RL1, FAHD2A, FAM107A, FAM114A2, FAM117B, FAM204A, FAM3C, FAM8A1, FANCA, FANCD2, FANCE, FANCG, FANCI, FASN, FBF1, FBRSL1, FBXL19, FBXL6, FBXO25, FBXO38, FBXO46, FCHO1, FCSK, FEN1, FEZ2, FGD1, FGD4, FGF2, FGL2, FHAD1, FHIP1B, FHL3, FIGNL1, FIRRM, FIZ1, FKBP5, FKBP7, FLNA, FLNC, FLOT2, FMN2, FN3KRP, FNIP1, FOS, FOSB, FOSL1, FOSL2, FOXG1, FOXM1, FOXO1, FRA10AC1, FRAS1, FRMD4A, FSD1L, FSIP1, FYTTD1, FZD1, FZD7, FZD8, FZR1, GABARAPL2, GABPA, GALNT18, GALNT5, GALNT6, GAS2L1, GATAD2B, GBE1, GBF1, GBP1, GCDH, GCN1, GDAP1, GEMIN4, GET1, GFOD1, GGPS1, GINM1, GINS4, GIPC3, GK5, GKAP1, GLIS1, GLS, GLT8D1, GMEB2, GMFB, GNA11, GNAO1, GNAS, GNB1L, GNB4, GNB5, GNG10, GNPDA2, GOLGA4, GOLGA5, GOLIM4, GOLM1, GOLM2, GOLPH3, GOLT1B, GORAB, GOSR2, GPAM, GPAT2, GPR137, GPR37, GPRC5C, GPRIN1, GPS2, GPX8, GRAMD1A, GRIN3A, GRK2, GRK6, GRSF1, GRWD1, GSTM4, GTF2H1, GTF2H2, GTF3C1, GTPBP1, GTPBP3, GTPBP6, GTSE1, GUCD1, GUCY1A2, H1-10, H1-2, H2AX, H2AZ1, H2BC12, H2BC15, H3-3A, H3-5, H3C6, H4C14, H4C15, H4C9, HACL2, HADHB, HAUS5, HBP1, HCFC1, HDAC10, HDAC6, HDAC7, HEATR6, HECA, HELZ2, HEMK1, HERC6, HES1, HES4, HEXA, HEXD, HEYL, HGH1, HGS, HHIP, HILPDA, HINT2, HINT3, HIRIP3, HJURP, HLA-B, HMG20B, HNRNPA0, HNRNPA1L2, HNRNPL, HNRNPR, HOMER3, HROB, HSP90B1, HSPA1B, HSPBP1, HTATSF1, HTR1B, HTT, HUNK, HUWE1, HYDIN, IBTK, ICAM1, IDE, IDH2, IER2, IER3, IER3IP1, IER5, IFFO2, IFI27, IFI44, IFI44L, IFNE, IFNGR1, IFNGR2, IFRD2, IFT70A, IGFBP3, IGFBP5, IGIP, IGSF9B, IKBIP, IKZF5, IL13RA1, IL15RA, IL1B, IL21R, IL32, IL6, ILF3, IMPACT, INAFM1, INCENP, INO80E, INPP5E, INSIG1, INSIG2, INTS1, INTS15, INTS5, IPMK, IPO9, IQGAP3, IRAG1, IRF2BP1, IRF2BPL, IRF3, ISL2, ITFG1, ITGA9, ITGB5, ITPKA, ITPRIPL2, JMJD7-PLA2G4B, JRKL, JUNB, KAT2A, KATNB1, KAZALD1, KCNK3, KCTD12, KCTD13, KCTD17, KDELR2, KDELR3, KHK, KHSRP, KIAA1958, KIF15, KIF18B, KIF22, KIF23, KIF2C, KIFAP3, KIFC1, KIFC2, KLF2, KLHL24, KLHL27, KLHL7, KMT2B, KMT2D, KNTC1, KPNA2, KRCC1, KRT18, KRTAP1-1, KTN1, LAMA5, LAMP2, LARP1, LASP1, LATS2, LDLRAD4, LIF, LIG1, LIMA1, LIMD2, LIMS3, LIN52, LIN7C, LIPE, LLPH, LMAN1, LMF2, LMNB1, LMNB2, LMOD1, LRATD1, LRIF1, LRIG1, LRIG2, LRP8, LRRC4, LRWD1, LSR, LTA4H, LUC7L3, LY6K, LYN, LYPD1, LYPD6, LYSMD3, LZIC, LZTR1, MAB21L1, MAB21L2, MACO1, MAD2L2, MAFK, MALL, MAML1, MAN2A1, MAN2C1, MAP1LC3B, MAP1S, MAP2K4, MAP2K7, MAP3K2, MAP3K7, MAPK6, MAPKBP1, MARCHF3, MAZ, MBD1, MBD2, MBD3, MBD6, MBNL2, MBOAT1, MBOAT7, MC4R, MCM2, MCM3AP, MCM5, MCM8, MCRS1, MDN1, MED12, MED15, MED16, MED24, MED25, MED7, MEIS1, METTL13, METTL26, MEX3C, MICAL1, MICAL3, MICALL2, MICU2, MICU3, MIDEAS, MIDN, MIER1, MIF, MIGA2, MIIP, MINK1, MINPP1, MKI67, MMAA, MMADHC, MMP23B, MOB1A, MOK, MON1B, MORC3, MORC4, MORF4L1, MORN3, MOV10, MPHOSPH10, MPRIP, MRAP2, MRFAP1L1, MRPL38, MRPL4, MRPL55, MRPL57, MRPS12, MRPS18A, MRPS2, MRPS24, MRPS26, MRTFB, MSANTD4, MSMO1, MSN, MSRB1, MT-ATP6, MT-ATP8, MT-CO1, MT-CO2, MT-CO3, MT-CYB, MT-ND1, MT-ND2, MT-ND4, MT-ND4L, MT-ND5, MT-ND6, MTA1, MTCL1, MTCL2, MTHFD1, MTIF3, MTOR, MTRES1, MTURN, MUS81, MUTYH, MVB12A, MVK, MXD3, MXI1, MYBL1, MYBL2, MYC, MYH11, MYH9, MYOM2, NAA30, NAA35, NACC1, NALCN, NCALD, NCAPD2, NCAPG2, NCAPH, NCAPH2, NCBP2, NCEH1, NCLN, NCOA4, NDE1, NDFIP1, NDOR1, NDUFB9, NDUFV1, NECTIN1, NEK1, NEK7, NELFB, NES, NEU3, NEURL1B, NEURL4, NFATC2IP, NFIC, NFKB2, NFKBIA, NFKBIE, NFKBIZ, NFRKB, NHERF2, NHSL3, NICOL1, NID2, NIPSNAP3A, NIT2, NKAPD1, NLRC5, NMD3, NOC4L, NOL12, NOL6, NOL8, NOP9, NOTCH1, NOTCH3, NPAS4, NPR3, NPTX2, NQO1, NR2F6, NRGN, NRM, NSD2, NSMAF, NSRP1, NSUN5, NT5C, NTF3, NTNG1, NUAK2, NUBP2, NUCB2, NUDT1, NUDT8, NUP188, NUP205, NUP214, NUP35, NUP62, NUP85, NUP93, NUPR1, NUS1, OARD1, OAT, OGFR, OGG1, OIP5, OLFML2B, ORAI1, OSTC, OVCA2, OXR1, P4HA1, P4HA3, PABPC4L, PACSIN3, PAG1, PAIP1, PAK4, PALM2AKAP2, PALMD, PARP12, PASK, PAXX, PCDHGA5, PCED1A, PCMTD1, PCNP, PCNT, PCNX3, PCNX4, PCSK1, PDCL, PDE4B, PDE7B, PDE8A, PDIA3, PDLIM3, PEAR1, PELP1, PENK, PEX12, PEX14, PFAS, PFDN4, PFN1, PGM3, PGM5, PHETA1, PHF19, PHF3, PHGDH, PHKB, PHLDA2, PHRF1, PHYH, PI4KA, PIBF1, PIERCE2, PIEZO1, PIGQ, PIGU, PIK3CA, PIK3CD, PIK3IP1, PIM1, PIM2, PIM3, PIMREG, PISD, PJA2, PKD1, PKMYT1, PKN3, PLAU, PLCXD1, PLEKHG2, PLEKHH3, PLK1, PLK2, PLPPR4, PLXNB3, PLXNC1, PNMA2, PNPLA6, POC1A, PODXL, POLD1, POLD2, POLE, POLE4, POLH, POLQ, POLR1A, POLR1G, POLR2A, POLR2M, POM121, POMC, POSTN, POTEJ, PPAN-P2RY11, PPCS, PPDPF, PPIF, PPIH, PPIL4, PPM1A, PPM1F, PPP1CA, PPP1CB, PPP1R12C, PPP1R14B, PPP1R15A, PPP1R15B, PPP1R18, PPP1R26, PPP1R35, PPP1R3B, PPP3CB, PPP4C, PPP4R2, PRDX4, PRKAR1B, PRKD1, PRKDC, PRMT2IP, PROB1, PROSER3, PRPF18, PRPF31, PRPF8, PRR11, PRR12, PRR14, PRRC1, PRRC2A, PRRC2B, PRRC2C, PRXL2B, PSCA, PSD4, PSEN1, PSEN2, PSKH1, PSMB9, PSMD3, PSME2, PTBP1, PTCH2, PTGES, PTP4A1, PTP4A2, PTPN23, PTPN3, PTPRD, PUF60, PUS1, PYGL, PYGO2, QTRT1, R3HCC1L, RAB11FIP1, RAB14, RAB21, RAB22A, RAB2A, RAB33B, RAB38, RAB40C, RAB5A, RAB6A, RABEP1, RABL3, RABL6, RACGAP1, RAD17, RAD23A, RAD51D, RAI1, RALA, RALGDS, RANBP10, RANBP9, RANGRF, RAP1B, RAP2C, RAPGEF1, RARS1, RARS2, RASSF2, RASSF8, RASSF9, RAVER1, RB1CC1, RBFOX2, RBM10, RBM14, RBM15, RBM34, RBM42, RBPMS, RCBTB2, RCCD1, RCL1, RCN1, REEP4, RELB, RELN, REPIN1, REXO1, REXO2, RFX1, RGL3, RGP1, RHOQ, RHOT2, RIC8A, RIOK2, RITA1, RLIG1, RLIM, RMND5A, RMP64, RNASEH2A, RNF103, RNF11, RNF115, RNF123, RNF126, RNF130, RNF139, RNF149, RNF170, RNF2, RNF220, RNF26, RNMT, RNPEPL1, ROBO1, ROMO1, RORA, RPAP1, RPGRIP1L, RPL36A-HNRNPH2, RPL6, RPL7, RPP21, RPS10, RPS24, RPS28, RPS3A, RPS6KA4, RPS6KB1, RPS6KC1, RPTOR, RPUSD3, RRAGC, RRM2, RRP12, RRP1B, RRP7A, RRP9, RRS1, RSL24D1, RSPO4, RTEL1, RTKN2, RTL6, RTN3, RUVBL2, RWDD2A, RYK, S1PR3, SAC3D1, SACK1D, SACS, SALL1, SAMTOR, SAPCD2, SAR1B, SARNP, SARS2, SAT1, SBNO2, SC5D, SCAF1, SCAF4, SCAMP1, SCAND1, SCARB2, SCHIP1, SCRIB, SDAD1, SDCBP, SDF2L1, SEC11A, SEC22A, SEC24C, SEC62, SEC63, SELENOF, SELENOO, SEM1, SEMA4C, SENP6, SERAC1, SERINC1, SERPINB2, SETD1A, SF1, SF3A1, SF3B3, SF3B4, SF3B6, SFMBT1, SFT2D2, SGCB, SGO1, SGTA, SGTB, SH3BGRL, SH3GLB1, SH3GLB2, SH3RF2, SH3RF3, SH3YL1, SHISA2, SHISA5, SHKBP1, SHROOM1, SIK1, SIM2, SIN3B, SIPA1, SIPA1L3, SIRT6, SIX2, SIX5, SKA3, SKIC2, SLC12A9, SLC19A1, SLC25A1, SLC25A10, SLC25A16, SLC25A22, SLC25A25, SLC25A26, SLC25A29, SLC25A38, SLC25A43, SLC25A45, SLC26A2, SLC30A5, SLC30A7, SLC35D1, SLC35F5, SLC38A6, SLC39A10, SLC39A3, SLC39A6, SLC41A2, SLC44A1, SLC47A1, SLC52A2, SLC5A12, SLC60A2, SLC75A1, SLC9B2, SLU7, SLX1A, SLX1B, SLX4, SLX9, SMAD1, SMAD3, SMARCA1, SMARCA4, SMARCD1, SMC1A, SMCR8, SMG5, SMIM10L1, SMPD4, SMTN, SMURF1, SNAPC1, SNRNP200, SNRNP70, SNRPB, SNRPC, SNRPF, SNX15, SNX18, SNX2, SNX3, SNX6, SNX7, SOCS1, SOCS3, SOCS7, SORBS1, SOST, SOX4, SP2, SPAG5, SPAST, SPINDOC, SPOCD1, SPON1, SPOUT1, SPPL2B, SPTLC1, SRF, SRP14, SRP9, SRRT, SSNA1, SSR1, ST13, ST3GAL6, ST8SIA2, STAC2, STAM2, STARD13, STBD1, STEAP1B, STK40, STMN3, STRN4, STX18, STX7, STXBP3, STYX, SUB1, SUGP2, SULT1A4, SUMF2, SUMO1, SUMO2, SUN2, SUPT3H, SUV39H1, SYDE1, SYF2, SYNDIG1, SYNE2, SYNM, SYPL1, SYT11, SYT16, SYTL4, TACC1, TACC3, TAF1C, TAF1D, TAF4, TAF6, TAF6L, TAF7, TAGLN, TAP1, TAP2, TAPBP, TARBP2, TARS2, TAS2R14, TAS2R20, TAX1BP1, TBC1D10B, TBC1D12, TBC1D15, TBC1D23, TBCD, TBCEL, TBL3, TBX2, TBX20, TCEA1, TCEAL8, TCEAL9, TCIRG1, TCOF1, TCP11L1, TDRD3, TEAD3, TEAD4, TECPR2, TECR, TEDC1, TEDC2, TELO2, TENT2, TENT5B, TENT5C, TEPSIN, TESK1, TFAP2A, TFAP2C, TFPI, TGDS, TGFB1I1, TGFBI, THAP1, THAP12, THAP5, THAP6, THAP7, THEM6, THOP1, THSD4, THUMPD2, TIGD5, TIMELESS, TIMM13, TIMM17B, TIMM50, TIPE3, TJAP1, TJP2, TK1, TKT, TLE4, TLK1, TLN1, TLNRD1, TLR4, TM9SF2, TM9SF3, TMCC2, TMED10, TMED2, TMED7, TMEFF1, TMEM100, TMEM106A, TMEM106B, TMEM106C, TMEM109, TMEM117, TMEM121, TMEM123, TMEM160, TMEM161A, TMEM192, TMEM201, TMEM230, TMEM243, TMEM248, TMEM259, TMEM263, TMEM41B, TMEM51, TMEM63A, TMEM94, TMF1, TMSB10, TNFAIP3, TNFRSF11A, TNS3, TOMM20, TOMM40, TONSL, TP53I11, TP53INP1, TPGS1, TPRG1L, TPX2, TRABD, TRAF2, TRAF3, TRAK2, TRAPPC14, TRIB1, TRIM11, TRIM14, TRIM28, TRIM55, TRIM6, TRIM7, TRIO, TRIQK, TRIR, TRMT1, TRPC1, TRPM7, TRRAP, TSC22D4, TSFM, TSNAX, TSPAN14, TSPYL2, TSSC4, TTC13, TTC19, TTF2, TTLL1, TTYH3, TUBA1B, TUBA1C, TUBB4B, TUBB6, TUBGCP3, TUBGCP6, TUSC3, TWF1, TXNDC9, TYK2, TYMS, TYSND1, U2AF2, UAP1, UBA1, UBALD1, UBALD2, UBAP2, UBE2B, UBE2C, UBE2D1, UBE2E1, UBE2J2, UBE2Q2, UBE2S, UBE2T, UBIAD1, UBLCP1, UBR4, UBTD2, UCN2, UCP2, UFC1, UFM1, UFSP2, UGGT2, UGP2, UHRF1, ULBP1, ULK1, UNC13B, UNC45A, UNK, UPF2, UQCC3, UQCC4, UQCRC1, URB1, URGCP, URI1, USB1, USO1, USP25, USP27X, USP45, USP54, VAC14, VAMP4, VAMP7, VANGL1, VARS1, VARS2, VASP, VCL, VHL, VMP1, VPS13C, VPS16, VPS26A, VPS37C, VPS41, VTI1B, WASHC3, WDR17, WDR24, WDR5B, WDR62, WFDC1, WNT11, WNT9A, WTAP, WWTR1, XIAP, XPO4, XPO6, XRCC1, YIPF4, YME1L1, YPEL5, ZBTB24, ZBTB41, ZBTB8A, ZC3H12A, ZC3H15, ZC3H18, ZC3H4, ZCCHC7, ZDHHC12, ZDHHC18, ZDHHC2, ZDHHC8, ZDHHC9, ZFAND2A, ZFC3H1, ZFP41, ZFYVE9, ZIC1, ZIC4, ZMAT2, ZMPSTE24, ZMYM3, ZMYM4, ZMYM5, ZNF12, ZNF136, ZNF14, ZNF155, ZNF189, ZNF224, ZNF225, ZNF226, ZNF227, ZNF25, ZNF254, ZNF264, ZNF277, ZNF282, ZNF302, ZNF319, ZNF322, ZNF385D, ZNF397, ZNF415, ZNF416, ZNF419, ZNF420, ZNF423, ZNF425, ZNF426, ZNF441, ZNF442, ZNF444, ZNF461, ZNF469, ZNF471, ZNF487, ZNF502, ZNF510, ZNF512B, ZNF513, ZNF529, ZNF554, ZNF555, ZNF564, ZNF565, ZNF566, ZNF571, ZNF579, ZNF580, ZNF583, ZNF585B, ZNF596, ZNF606, ZNF608, ZNF616, ZNF621, ZNF627, ZNF638, ZNF652, ZNF654, ZNF687, ZNF709, ZNF710, ZNF714, ZNF717, ZNF74, ZNF746, ZNF761, ZNF764, ZNF766, ZNF768, ZNF787, ZNF790, ZNF791, ZNF8, ZNF805, ZNF829, ZNF83, ZNF841, ZNF845, ZNF875, ZNF880, ZNF891, ZNF91, ZNG1B, ZRANB2, ZSCAN26, ZSWIM4, ZSWIM8, ZWINT, ZYX, ZZEF1, ZZZ3
Column: JIMD-48-0-s010.xlsx-DEGs_filtered_MSUD_BCKDHA-ID; JIMD-48-0-s010.xlsx-DEGs_filtered_MSUD_BCKDHA-symbol

Genes (150): ADGRL3, AGPAT4, ANLN, APOLD1, ARHGEF17, BIVM, C1orf198, C8orf88, CARD10, CCDC102B, CCNG2, CDC42EP1, COG6, COL22A1, COMMD9, CSNK1A1, CXXC1, DAAM2, DCLK2, DDX60, ECT2, EFNB2, EFR3B, EMP1, FBXW7, FOXD1, FOXL2NB, FOXO1, FRY, GARS1, GAS1, GAS7, GLIS1, GPHN, GPR37, GPX8, HCST, HPCAL1, HTRA1, HTT, IER2, IFFO2, IGFBP3, IRAG1, IRX1, JDP2, KCNK3, KIAA1958, KIFAP3, LIF, LRRC15, LRRC4, MB21D2, MBD1, MDN1, MEIS1, MFAP4, MINPP1, MKI67, MME, MON1B, MTOR, MTX2, MYC, NCEH1, NEK10, NFATC1, NIPAL3, NOL4L, NRXN3, NTF3, NUF2, OAF, PAG1, PAK4, PARD3B, PCMTD1, PDE5A, PDHX, PEMT, PIGC, PLK2, PLXNA1, PRICKLE2, PRKN, PTGER2, RAB38, RAB40B, RAI1, RB1CC1, RBL2, RBPMS, RGS20, RNF112, ROBO1, RPS24, RRM2, SACK1D, SACS, SAMD9L, SAPCD2, SCAMP1, SCYL3, SGO1, SH2B2, SH3RF2, SH3RF3, SIPA1L2, SIX2, SKA1, SKIDA1, SLC15A4, SLC39A9, SLC4A7, SNX30, SNX8, SOX9, TAB2, TCF7L2, TCOF1, TFAP2C, TLE4, TLR4, TNFAIP3, TOM1L2, TOMM20, TRAK1, TRIB1, TRIM2, TRIQK, TRMO, TRPC6, TRPV4, TSLIG2, UBIAD1, UST, UTS2B, VSIR, VTI1A, WDR17, WNT5A, WWTR1, ZEB2, ZIC1, ZIC4, ZMIZ1, ZNF423, ZNF608, ZNRF3, ZWINT
Column: JIMD-48-0-s006.xlsx-ELMER_MSUD_filtered_significant-GeneID

Genes (149): ADGRL3, AGPAT4, ANLN, APOLD1, ARHGEF17, BIVM, C1orf198, C8orf88, CARD10, CCDC102B, CCNG2, CDC42EP1, COG6, COL22A1, COMMD9, CSNK1A1, CXXC1, DAAM2, DCLK2, DDX60, ECT2, EFNB2, EFR3B, EMP1, FBXW7, FOXD1, FOXL2NB, FOXO1, FRY, GAS1, GAS7, GLIS1, GPHN, GPR37, GPX8, HCST, HPCAL1, HTRA1, HTT, IER2, IFFO2, IGFBP3, IRAG1, IRX1, JDP2, KCNK3, KIAA1958, KIFAP3, LIF, LRRC15, LRRC4, MB21D2, MBD1, MDN1, MEIS1, MFAP4, MINPP1, MKI67, MME, MON1B, MTOR, MTX2, MYC, NCEH1, NEK10, NFATC1, NIPAL3, NOL4L, NRXN3, NTF3, NUF2, OAF, PAG1, PAK4, PARD3B, PCMTD1, PDE5A, PDHX, PEMT, PIGC, PLK2, PLXNA1, PRICKLE2, PRKN, PTGER2, RAB38, RAB40B, RAI1, RB1CC1, RBL2, RBPMS, RGS20, RNF112, ROBO1, RPS24, RRM2, SACK1D, SACS, SAMD9L, SAPCD2, SCAMP1, SCYL3, SGO1, SH2B2, SH3RF2, SH3RF3, SIPA1L2, SIX2, SKA1, SKIDA1, SLC15A4, SLC39A9, SLC4A7, SNX30, SNX8, SOX9, TAB2, TCF7L2, TCOF1, TFAP2C, TLE4, TLR4, TNFAIP3, TOM1L2, TOMM20, TRAK1, TRIB1, TRIM2, TRIQK, TRMO, TRPC6, TRPV4, TSLIG2, UBIAD1, UST, UTS2B, VSIR, VTI1A, WDR17, WNT5A, WWTR1, ZEB2, ZIC1, ZIC4, ZMIZ1, ZNF423, ZNF608, ZNRF3, ZWINT
Column: JIMD-48-0-s006.xlsx-ELMER_MSUD_filtered_significant-Symbol

Paper: PMC11670297
